Paper: PMC8257936
Source: Rummagene, which extracts columns of genes from supplementary tables. Genes are given as human symbols even where the study used another organism, and not in the table's order.

Column: Table_1.XLSX-I_TRIMESTER-Code
Caption: Click here for additional data file
Genes (39): ANPEP, CD101, CD109, CD19, CD22, CD24, CD28, CD36, CD38, CD59, CD68, CD74, CD80, CD83, CD84, CD86, CD93, CD96, CSF3R, FCER2, FUT4, ICAM2, ICAM3, ITGAE, ITGB1, ITGB2, ITGB4, LRP1, MPL, NECTIN1, NECTIN2, NECTIN3, PECAM1, SELP, SEMA4D, SEMA7A, SLC44A1, TNFRSF8, VCAM1
